Paper: PMC3836776 (part 16 of 16)
Source: Rummagene, which extracts columns of genes from supplementary tables. Genes are given as human symbols even where the study used another organism, and not in the table's order.

Column: pone.0079886.s007.xlsx-Downregulated_miRNAs-Unnamed_353
Caption: **Data S7**  List of predicted targets of differentially regulated miRNAs using miRecords and Targetscan software. (XLSX)  Click here for additional data file
Genes (5): DYNC1LI2, EIF4E3, ELL2, FRMD4A, RUNX1T1

Column: pone.0079886.s007.xlsx-Downregulated_miRNAs-Unnamed_354
Caption: **Data S7**  List of predicted targets of differentially regulated miRNAs using miRecords and Targetscan software. (XLSX)  Click here for additional data file
Genes (5): EIF4EBP2, FBXL3, FRMPD4, PBX3, SBK1

Column: pone.0079886.s007.xlsx-Downregulated_miRNAs-Unnamed_355
Caption: **Data S7**  List of predicted targets of differentially regulated miRNAs using miRecords and Targetscan software. (XLSX)  Click here for additional data file
Genes (5): ARHGAP6, EIF4ENIF1, GLCCI1, PKN2, SCN8A

Column: pone.0079886.s007.xlsx-Downregulated_miRNAs-Unnamed_356
Caption: **Data S7**  List of predicted targets of differentially regulated miRNAs using miRecords and Targetscan software. (XLSX)  Click here for additional data file
Genes (5): ELK1, GOSR1, MSI1, SFMBT1, TSG101

Column: pone.0079886.s007.xlsx-Downregulated_miRNAs-Unnamed_357
Caption: **Data S7**  List of predicted targets of differentially regulated miRNAs using miRecords and Targetscan software. (XLSX)  Click here for additional data file
Genes (5): EN2, GPC6, SH3KBP1, TXNIP, ZBTB14

Column: pone.0079886.s007.xlsx-Downregulated_miRNAs-Unnamed_358
Caption: **Data S7**  List of predicted targets of differentially regulated miRNAs using miRecords and Targetscan software. (XLSX)  Click here for additional data file
Genes (5): ENAH, GRIA2, SLC7A1, USP3, ZNF189

Column: pone.0079886.s007.xlsx-Downregulated_miRNAs-Unnamed_360
Caption: **Data S7**  List of predicted targets of differentially regulated miRNAs using miRecords and Targetscan software. (XLSX)  Click here for additional data file
Genes (5): CUL3, EPC2, HBP1, HDHD2, SPIRE1

Column: pone.0079886.s007.xlsx-Downregulated_miRNAs-Unnamed_361
Caption: **Data S7**  List of predicted targets of differentially regulated miRNAs using miRecords and Targetscan software. (XLSX)  Click here for additional data file
Genes (5): ERBB4, HMGXB4, SLC40A1, SLC4A7, STOX2

Column: pone.0079886.s007.xlsx-Downregulated_miRNAs-Unnamed_362
Caption: **Data S7**  List of predicted targets of differentially regulated miRNAs using miRecords and Targetscan software. (XLSX)  Click here for additional data file
Genes (5): ERRFI1, HNRNPR, PPM1D, SYT1, VSX1

Column: pone.0079886.s007.xlsx-Downregulated_miRNAs-Unnamed_363
Caption: **Data S7**  List of predicted targets of differentially regulated miRNAs using miRecords and Targetscan software. (XLSX)  Click here for additional data file
Genes (5): CEP57, ESCO1, HNRNPU, SLC4A4, TAOK3

Column: pone.0079886.s007.xlsx-Downregulated_miRNAs-Unnamed_364
Caption: **Data S7**  List of predicted targets of differentially regulated miRNAs using miRecords and Targetscan software. (XLSX)  Click here for additional data file
Genes (5): ETNK1, GALNT4, IER5, RASSF2, TGIF2

Column: pone.0079886.s007.xlsx-Downregulated_miRNAs-Unnamed_365
Caption: **Data S7**  List of predicted targets of differentially regulated miRNAs using miRecords and Targetscan software. (XLSX)  Click here for additional data file
Genes (5): ETS1, IP6K1, PLEKHM1, RNMT, TIPARP

Column: pone.0079886.s007.xlsx-Downregulated_miRNAs-Unnamed_366
Caption: **Data S7**  List of predicted targets of differentially regulated miRNAs using miRecords and Targetscan software. (XLSX)  Click here for additional data file
Genes (5): CDS2, EXT1, IL1RAPL1, JOSD1, TNPO1

Column: pone.0079886.s007.xlsx-Downregulated_miRNAs-Unnamed_367
Caption: **Data S7**  List of predicted targets of differentially regulated miRNAs using miRecords and Targetscan software. (XLSX)  Click here for additional data file
Genes (5): FA2H, FNDC3A, IPO11, TOX, UBE2G1

Column: pone.0079886.s007.xlsx-Downregulated_miRNAs-Unnamed_368
Caption: **Data S7**  List of predicted targets of differentially regulated miRNAs using miRecords and Targetscan software. (XLSX)  Click here for additional data file
Genes (5): BAHD1, EEIG2, ISOC1, TP53INP1, TPR

Column: pone.0079886.s007.xlsx-Downregulated_miRNAs-Unnamed_369
Caption: **Data S7**  List of predicted targets of differentially regulated miRNAs using miRecords and Targetscan software. (XLSX)  Click here for additional data file
Genes (5): FAM110B, ITCH, SENP1, SSR1, TSHZ1

Column: pone.0079886.s007.xlsx-Downregulated_miRNAs-Unnamed_370
Caption: **Data S7**  List of predicted targets of differentially regulated miRNAs using miRecords and Targetscan software. (XLSX)  Click here for additional data file
Genes (5): KCTD9, NGF, TAFA1, TNRC6A, UBE2R2

Column: pone.0079886.s007.xlsx-Downregulated_miRNAs-Unnamed_371
Caption: **Data S7**  List of predicted targets of differentially regulated miRNAs using miRecords and Targetscan software. (XLSX)  Click here for additional data file
Genes (5): CYRIB, GSE1, PAK2, SERP1, XKR4

Column: pone.0079886.s007.xlsx-Downregulated_miRNAs-Unnamed_373
Caption: **Data S7**  List of predicted targets of differentially regulated miRNAs using miRecords and Targetscan software. (XLSX)  Click here for additional data file
Genes (5): FBXO43, KLF9, MAPRE1, PDK1, ZNF385A

Column: pone.0079886.s007.xlsx-Downregulated_miRNAs-Unnamed_374
Caption: **Data S7**  List of predicted targets of differentially regulated miRNAs using miRecords and Targetscan software. (XLSX)  Click here for additional data file
Genes (5): FGFR4, IFIT5, KLHL2, PDK4, ZNF608

Column: pone.0079886.s008.docx-0-Upregulated_Genes
Caption: **Data S8**  List of predicted targets of differentially regulated miRNAs showing inverse correlations. (DOCX)  Click here for additional data file
Genes (130): ABCA1, ACVR1, ACVR1B, ADK, AFF4, AFTPH, AGO3, AMOT, ANK2, ANP32E, APPBP2, ARG2, ATP11B, ATRX, ATXN3, BCL11A, BCL6, BCLAF3, BDP1, BMAL1, BNIP3L, CAMTA1, CDC27, CELSR2, CEP57, CLEC2D, CPEB2, CPEB4, CREB3L2, CREB5, CREBBP, CSNK1G1, CTDSPL2, DDX17, DICER1, DLL1, DMXL1, DOCK9, EEF2K, EIF2AK3, EIF4E, EIF4G3, ELAVL2, ESRRG, FBXO3, FLRT3, FYCO1, GNPTAB, GOLGA3, GOLGA8A, GPM6A, HECTD2, HMGCS1, HOXB5, IKZF2, INSIG1, IRF2BPL, ITGA6, ITGB1, ITPR1, JADE1, JUN, KCNJ11, KCTD18, KLF10, KLF9, KLHL28, LATS2, LMBR1, LRATD2, MATCAP2, MEF2D, MIMS1, MTHFD1L, MYLK, NAPEPLD, NAV1, NCOA3, NIPA1, ONECUT2, OTUD4, OXR1, PAQR5, PAX6, PCMTD1, PDS5B, PDZRN3, PELI1, PGAP1, PHACTR2, PHTF2, PLAG1, PMEPA1, PPM1B, PPP1R12A, PTBP2, PTCH1, PTPRF, QKI, RNF11, SHPRH, SIX4, SKIDA1, SLC2A13, SLCO4C1, SNX13, SOX4, SUZ12, TCF12, TENT4B, TENT5C, THRB, TNRC6A, TOP1, UBE2H, UBE2W, USP31, USP46, VCAN, VGLL3, VLDLR, WASHC4, ZBTB4, ZBTB41, ZCCHC2, ZEB2, ZNF423, ZNF562, ZNF644, ZNF823

Column: pone.0079886.s008.docx-0-Upregulated_Genes_1
Caption: **Data S8**  List of predicted targets of differentially regulated miRNAs showing inverse correlations. (DOCX)  Click here for additional data file
Genes (126): ABCA1, ACVR1B, AGGF1, ANK2, APPBP2, ATRX, ATXN3, BDP1, BICD2, BMPR1A, BNIP3L, BRWD1, CAMTA1, CCDC6, CCNJ, CCP110, CDC25A, CDK6, CELSR2, CNEP1R1, CNOT8, CPEB2, CPEB4, CREBBP, DEK, DIXDC1, EDEM3, EML5, EMSY, ENAH, ESCO1, ESRRG, FAM76B, FBXW11, FKBP1A, FLRT3, FOXP1, FREM2, GHR, GJC1, GLIS2, GNPTAB, GOLGA3, GOLGA8A, GPC4, GPM6A, GULP1, HERPUD2, HIVEP1, HMGCS1, HOOK3, HOXB5, IKZF2, IPO5, IQGAP1, IRF2, ITPR1, JPH1, KANSL1, KCNT2, KCTD10, KLF9, LEPR, LRATD2, MAK, MBNL2, MEX3C, MGA, MIER1, MINAR1, MPP7, MYCL, MYLIP, MYO10, MYO5A, NAV1, NBEA, NCOA3, NDST1, NRXN3, NSG1, NUDT12, ONECUT2, OTUD4, PAWR, PCDH18, PCDH9, PCGF5, PDK1, PDZRN3, PGAP1, PLAG1, POLK, PPM1B, PPP1R12A, PTBP2, QKI, RAB18, RBM18, RETREG1, RNF11, ROBO2, RPS6KB1, SMAD2, SNX16, SOCS5, SOX4, SP8, SPRYD4, TCERG1, TENT4B, TFDP2, TMEM245, TMEM255A, TNRC6A, UBE2H, UBE2W, WASHC4, YPEL2, ZBTB41, ZFX, ZIC3, ZNF197, ZNF236, ZNF585A, ZNRF1

Column: pone.0079886.s008.docx-0-Upregulated_Genes_2
Caption: **Data S8**  List of predicted targets of differentially regulated miRNAs showing inverse correlations. (DOCX)  Click here for additional data file
Genes (117): ABI2, AFF3, ANK2, ANKRD34B, APP, ATM, ATRX, CACYBP, CCDC6, CDK6, CHD7, CHD9, CLEC2D, COL13A1, CPEB2, CREB1, CREB5, CSNK1G1, CTDSPL2, CTTNBP2NL, DDX17, DIXDC1, DLL1, DNAJC21, DOCK4, DPP4, EDIL3, EMSY, ENAH, ERO1A, ESCO1, ESRRG, FBXW11, FCHSD2, FOXN2, GAP43, GCFC2, GHR, GK5, GPALPP1, GPC4, GPM6A, GULP1, ICE2, IKZF2, INTS6, IRF2BPL, ITGB1, ITPR1, JADE1, JAG1, JUN, KCNT2, LHX8, LRATD2, MAP1B, MAP3K2, MCFD2, MOSPD2, MPPED2, MYCL, MYO1E, MYO5A, NAB1, NABP1, NFKBIZ, NRIP1, ONECUT2, OSTM1, OXR1, PANK1, PBX1, PCDH18, PCDH9, PCGF5, PCMTD1, PHF3, PHTF2, PLAG1, PPM1B, PPP1R8, PROS1, PRP4K, PTBP3, PTER, QKI, RAB18, RAD51AP1, RNF11, ROBO2, RSF1, RTN4, SLC2A13, SNX13, SOX4, SPAG9, SPOCK3, SPRED1, ST6GAL1, ST6GALNAC3, STYX, SYNCRIP, TBP, TENT4B, TFDP2, THRB, TMEM108, TMEM135, TNRC6A, TOP1, TSPAN2, UBE2K, UBE2W, USP25, YAF2, ZFX, ZIC3

Column: pone.0079886.s008.docx-0-Upregulated_Genes_3
Caption: **Data S8**  List of predicted targets of differentially regulated miRNAs showing inverse correlations. (DOCX)  Click here for additional data file
Genes (110): APPL1, ARHGAP29, ATXN3, BCL11A, BCL6, CCDC6, CDK6, CHD7, CLEC2D, CPEB4, CPNE3, CTDSPL2, DOCK4, DOCK9, EIF4G3, ESRRG, ETV1, FAM76B, FBXW11, FXR1, GALK2, GIT2, GPM6A, HDHD2, HECTD2, HOXB3, IQGAP1, JADE1, JAG1, KLF9, KLHL28, MEF2D, MYCL, NCOA3, NEFL, NEK1, NNT, ONECUT2, PDK1, PDK4, PGAP1, PHACTR2, PHTF2, PLAG1, PLCB4, PPM1D, PRDM8, PRP4K, PTBP2, PTCH1, RALA, RBMS1, RNF11, RPS6KB1, RREB1, SATB1, SIX4, SLC17A5, SLMAP, SMAD2, SMAD6, SNX13, SOCS5, SOCS6, SOX21, SPIRE1, SSR1, STK4, STRBP, SUGT1, SUZ12, TAOK3, TASP1, TCF12, TCF7, THRB, TMEM106B, TMEM135, TMEM245, TMEM65, TNRC6A, TOP1, TRIM2, TSPAN13, TSPAN7, U2AF2, UBE2V1, UBE2W, USP46, USP6NL, YAF2, YIPF4, ZBTB14, ZBTB4, ZCCHC2, ZEB2, ZFP14, ZFX, ZFYVE16, ZIC3, ZNF148, ZNF184, ZNF264, ZNF398, ZNF423, ZNF559, ZNF638, ZNF644, ZNF800, ZXDB

Column: pone.0079886.s008.docx-1-Upregulated_Genes
Caption: **Data S8**  List of predicted targets of differentially regulated miRNAs showing inverse correlations. (DOCX)  Click here for additional data file
Genes (142): ABCA1, ACVR1, ACVR1B, ADK, AFF4, AFTPH, AGPAT4, AMOT, ANK2, ANP32E, APPBP2, ARHGEF3, ATP11B, ATXN3, BCL11A, BCL6, BCLAF3, BDP1, BICD2, BMAL1, BRWD1, CAMTA1, CCDC6, CELSR2, CEP44, CEP57, CHCHD4, CHD7, CLEC2D, CPEB2, CPEB4, CREB3L2, CREB5, CREBBP, CSNK1G1, CTDSPL2, DLL1, DMXL1, DOCK9, EDEM3, EDNRA, EEF2K, EIF2AK3, EIF4E, EIF4G3, ELAVL2, EMSY, ETV1, FBXO3, FLRT3, FXR1, FYCO1, GNPTAB, GOLGA3, GOLGA8A, GPM6A, HECTD2, HMGCS1, HNRNPDL, HYCC2, IGF2BP2, IKZF2, INSIG1, IRF2BPL, ITPR1, JADE1, JUN, KCNJ11, KCTD18, KLF10, KLF9, KLHL28, LATS2, LMBR1, LRATD2, MATCAP2, MBNL2, MCL1, MEF2D, MEX3C, MKX, MTHFD1L, MYCL, MYLK, MYO5A, NAB1, NAPEPLD, NAV1, NCOA3, NIPA1, ONECUT2, OTUD4, OXR1, PAQR5, PCMTD1, PDS5B, PDZRN3, PELI1, PGAP1, PHACTR2, PHTF2, PLAG1, PMEPA1, PPM1B, PPP1R12A, PTBP2, PTPRF, QKI, RNF11, RSRC2, SHPRH, SIX4, SKIDA1, SLC2A13, SLCO4C1, SNX13, SNX24, SOX4, SUZ12, TCF12, TENT4B, TENT5C, THRB, TMEM245, TNRC6A, UBE2H, UBE2W, USP31, USP46, VCAN, VDR, VGLL3, ZBED4, ZBTB4, ZBTB41, ZCCHC2, ZEB2, ZNF148, ZNF423, ZNF562, ZNF800, ZNF823

Column: pone.0079886.s008.docx-1-Upregulated_Genes_1
Caption: **Data S8**  List of predicted targets of differentially regulated miRNAs showing inverse correlations. (DOCX)  Click here for additional data file
Genes (143): ACVR1B, AFF3, AGO3, AMOT, ANK2, APPBP2, ARG2, ARHGEF3, ATXN3, BCL11A, BCL6, BDP1, BLOC1S5, BMPR1A, BNIP3L, BRWD1, BTF3L4, CALML4, CCNJ, CDC25A, CDC42SE2, CELSR2, CHD7, CNEP1R1, CNOT8, CPEB2, CPEB4, CREB5, CREBBP, CREBRF, CSNK1G1, DIXDC1, DLG3, DOCK4, EDEM3, EDIL3, EIF2AK3, EIF4G3, EML5, EMSY, ENAH, ENPP5, ESCO1, ESRRG, ETV1, FAM76B, FBXL20, FCHSD2, FKBP1A, FLRT3, FOXP1, FREM2, GAB1, GHR, GJC1, GLIS2, GNPTAB, GOLGA3, GOLGA8A, GPC4, GPM6A, GULP1, HERPUD2, HIVEP1, HMGCS1, HNRNPDL, HOOK3, HYCC2, IGF2BP2, IKZF2, INSIG1, IPO5, IRF2, ITGA6, JAG1, JPH1, KANSL1, KCNT2, KCTD10, KLF9, KLHL28, LRATD2, MAK, MBNL2, MCL1, MGA, MIER1, MIMS1, MINAR1, MPP7, MYLIP, MYO10, NAB1, NAV1, NBEA, NCOA3, NDST1, NRXN3, NUDT12, ONECUT2, OTUD4, PAWR, PCDH18, PCDH9, PCGF5, PDK1, PGAP1, POLK, PPM1B, PPP1R12A, PRDM8, PRP4K, PTCH1, QKI, RAB18, RBM18, RETREG1, RNF11, RNF128, ROBO2, RSRC2, RSRP1, SLC16A9, SNX16, SOCS5, SOX4, SP8, TBL1XR1, TFDP2, TMEM161B, TMEM245, TMEM255A, TRIM2, UBE2W, VLDLR, YPEL2, ZBTB4, ZBTB41, ZCCHC2, ZIC3, ZNF236, ZNF585A, ZNRF1

Column: pone.0079886.s008.docx-1-Upregulated_Genes_2
Caption: **Data S8**  List of predicted targets of differentially regulated miRNAs showing inverse correlations. (DOCX)  Click here for additional data file
Genes (134): ABCA1, ABI2, AFF3, ANK2, ANKRD34B, APP, ARHGAP29, ATM, CACYBP, CAMTA1, CCDC6, CCNG2, CHD9, CLEC2D, COL13A1, CPEB2, CPEB4, CREB1, CREB5, CSNK1G1, CTDSPL2, CTTNBP2, DIXDC1, DLL1, DNAJC21, DOCK4, DPP4, EDEM3, EDNRB, ELK3, ENAH, ERO1A, ESCO1, ESRRG, FAM76B, FBXW11, FLT1, FOXN2, GALK2, GAP43, GCFC2, GHR, GK5, GPALPP1, GPC4, GPM6A, GULP1, HDHD2, ICE2, IGFBP7, IKZF2, INTS6, ITPR1, JADE1, JAG1, JUN, KCNT2, KLF9, LEPR, LHX8, LRATD2, MAP3K2, MBNL2, MCFD2, MCL1, MEF2D, MGA, MOSPD2, MPPED2, MYCL, MYO1E, MYO5A, NABP1, NCOA3, NFKBIZ, NIPA1, NRIP1, NSG1, ONECUT2, OSTM1, OXR1, PANK1, PAX6, PCDH9, PCGF5, PCMTD1, PDZRN3, PGAP1, PHACTR2, PHF3, PHTF2, PLAG1, PPM1B, PPP1R12A, PPP1R8, PROS1, PRP4K, PTBP3, PTER, PTPN3, QKI, RAB18, RAD51AP1, RAPGEF5, RBMS1, ROBO2, RPS6KB1, RSF1, SATB1, SH3RF1, SLC17A5, SLC2A13, SMAD2, SNX13, SOX4, SPRED1, ST6GAL1, ST6GALNAC3, STYX, TBL1XR1, TBP, TENT4B, TFDP2, THRB, TMEM108, TMEM135, TSPAN2, UBE2W, VLDLR, YAF2, ZFX, ZIC3, ZNF148, ZNF197

Column: pone.0079886.s008.docx-1-Upregulated_Genes_3
Caption: **Data S8**  List of predicted targets of differentially regulated miRNAs showing inverse correlations. (DOCX)  Click here for additional data file
Genes (135): ABI2, APPL1, ARHGAP29, ATXN3, BICD2, BRWD1, CCDC6, CDC50A, CEP57, CPEB2, CTDSPL2, CTTNBP2NL, DOCK4, DOCK9, ESRRG, FAM76B, FBXW11, FXR1, GAB1, GIT2, GPM6A, HDHD2, HECTD2, HOXB3, INTS6, IRF2BPL, JADE1, JAG1, KLF9, KLHL28, MAP3K2, MAPT, MEF2D, NAB1, NCOA3, NDST1, NEFL, NNT, NRIP1, ONECUT2, OSBPL8, PALS1, PDK1, PDK4, PGAP1, PHTF2, PLAG1, PLCB4, PPM1D, PPP1R12A, PRDM8, PRP4K, PTBP2, PTCH1, QKI, RALA, RBMS1, RFFL, RHOBTB1, RNF11, RPS6KB1, RREB1, RSRC2, RTN4, SATB1, SIAH1, SIPA1L2, SIX4, SMAD2, SMAD6, SNX13, SOCS5, SOCS6, SOX21, SOX4, SP8, SPIRE1, SPOCK3, SSR1, STK4, STRBP, SUGT1, SUZ12, SYNCRIP, TAOK3, TASP1, TBC1D8B, TBL1XR1, TBP, TCF12, TCF7, TENT5C, THRB, TMEFF1, TMEM108, TMEM135, TMEM161B, TMEM245, TMEM65, TNRC6A, TRIM2, TSPAN13, TSPAN7, TXNIP, U2AF2, UBE2K, UBE2V1, UBE2W, USP25, USP32, USP46, USP6NL, YAF2, YIPF4, YPEL2, ZBTB14, ZBTB4, ZBTB6, ZCCHC2, ZEB2, ZFP1, ZFP14, ZFX, ZFYVE16, ZIC3, ZNF148, ZNF184, ZNF2, ZNF264, ZNF398, ZNF423, ZNF638, ZNF800, ZNRF1, ZXDB

Column: pone.0079886.s008.docx-2-Downregulated_Genes
Caption: **Data S8**  List of predicted targets of differentially regulated miRNAs showing inverse correlations. (DOCX)  Click here for additional data file
Genes (123): ABCD3, ACTN1, ADISSP, AKAP1, AP1S1, AP2M1, AP3D1, APH1A, APLP2, APP, ARFIP2, ARID4B, ARL5A, ARL6IP1, ARPC4, ATP6V0C, ATXN2, B3GNT2, BIN3, BLMH, BMI1, BSDC1, BTBD3, BZW1, CAB39, CADM1, CAMK2G, CAP1, CAPZA1, CBX5, CCNG2, CDC14B, CDC27, CDC42BPA, CDC42SE2, CDC50A, CHD7, CIZ1, CLASP2, CLTC, CNOT3, CRK, DDX3X, DHX9, DNAJB6, DUSP3, EIF4G1, EIF5, EXOC5, FASTK, FHL1, G3BP2, GET3, HMGB1, HNRNPF, HRAS, IGF2BP1, ILK, IPO11, KDELR1, KIF23, KLHL13, LARP1, LYPLA1, MANEA, MCL1, MEF2C, PABPC4, PBX1, PDIA3, PHF20L1, PICALM, PITHD1, PJA2, PLEKHB2, PPP1CB, PRKAR2A, PRP4K, PRPF4, PRRC2A, RAB5IF, RAB7A, RAD23B, RANBP3, RNF6, SAFB, SDHC, SEC23IP, SERP1, SH3GLB2, SIAH1, SLC12A2, SLC16A1, SLC25A24, SLC25A32, SLC6A8, SMARCE1, SNRPA, STX3, SUCO, SZRD1, TBL1XR1, TBX1, TM9SF3, TMED9, TMEM9B, TNPO3, TOMM22, TSC22D3, TSPAN3, UBAP2L, UBE2L3, USP46, VPS45, WAPL, WDR48, WIPI2, XPO4, YWHAZ, ZFR, ZNF148, ZNF275, ZNF503

Column: pone.0079886.s008.docx-2-Downregulated_Genes_1
Caption: **Data S8**  List of predicted targets of differentially regulated miRNAs showing inverse correlations. (DOCX)  Click here for additional data file
Genes (110): ADISSP, ALCAM, AP5S1, APH1A, APP, ARID4B, ATXN2, BAG5, BLMH, BRI3BP, BSDC1, BZW2, CAMK2G, CAP1, CAPRIN1, CDC14B, CHD7, CLTC, CNOT3, CSK, CTNNB1, DDX3X, EIF4A2, EIF4G2, EIF5, FAR1, FASTK, FMR1, FUBP1, G3BP2, GDI1, GFUS, GLS, GNB2, GRINA, H1-0, HDAC8, HIF1A, HMGB1, HNRNPDL, HSPBP1, HYOU1, IGF2BP1, IMPDH1, KIF23, LAMP2, LARP1, LBR, LRRC41, LUC7L2, MANBAL, MAT2A, MCL1, MCRS1, MEF2C, MLEC, MPDU1, MTA2, NACC2, NAP1L3, NECAP1, NKIRAS2, NPLOC4, NR2C2AP, NSMAF, OCRL, OSBPL8, PCGF5, PDLIM5, PFN1, PHF20L1, PITX1, PJA2, PPP1CB, PRC1, PRP4K, RAB5B, RANBP3, RBM14, SEC23IP, SERP1, SIAH1, SLC35B2, SNRPA, SP1, SRPRA, STK3, SUCO, SURF4, SZRD1, TBL1XR1, TCEAL8, TGFB1, TM9SF3, TMEM129, TPM3, TXNIP, TYW3, UBE2L3, USP14, UTP25, WAC, WDR48, WSB1, WTAP, YWHAB, YWHAZ, ZNF148, ZNF207, ZNF24

Column: pone.0079886.s008.docx-2-Downregulated_Genes_2
Caption: **Data S8**  List of predicted targets of differentially regulated miRNAs showing inverse correlations. (DOCX)  Click here for additional data file
Genes (106): AHCYL1, ARHGAP19, BAG5, BMI1, BTBD3, CAB39, CADM1, CAP1, CAPRIN1, CBX5, CCNL1, CDC42BPA, CDC50A, CDK2AP2, CELF2, CHD7, CLASP2, CLTC, CNOT3, COPS7A, CSNK1E, DDX3X, DHX9, DLST, EIF4A2, EIF4G2, EIF5, ELAVL1, ENSA, EPHX1, EXOC5, FMR1, G3BP2, GNB2, GULP1, HDAC8, HEXA, HIF1A, HMGB1, IGF2BP1, IMPDH1, KIF23, KMT5B, LARP1, MAPK6, MAT2A, MAZ, MCL1, MTA2, NACC2, NDRG3, NPLOC4, NUS1, OCRL, PAPSS1, PARVA, PFN1, PHF20L1, PI4KB, PICALM, PIGT, PNPLA6, PPP1CB, PPP1R12C, PPP4R3B, PRP4K, PSME3, RAB5B, RAB5C, RALY, RANBP3, RNF145, RNF6, RNGTT, RTN4, SERP1, SERPINH1, SIAH1, SLC12A2, SLC16A9, SLC6A8, SP1, SSR1, STOM, STX3, TAF9B, TBL1XR1, TFDP1, TM9SF3, TMEM168, TMEM183A, TSPAN3, TWF1, TXNIP, USP14, USP8, WAC, WAPL, WDR45B, WIPI2, WSB1, YWHAB, YWHAZ, ZMPSTE24, ZNF148, ZYX

Column: pone.0079886.s008.docx-2-Downregulated_Genes_3
Caption: **Data S8**  List of predicted targets of differentially regulated miRNAs showing inverse correlations. (DOCX)  Click here for additional data file
Genes (98): ABT1, ACTN4, ADISSP, AK1, ARF5, BAG5, BRMS1, CCDC86, CDC50A, CFL1, CLSPN, CSDE1, DSP, EIF5, EXOC5, FASTK, FMR1, GAPVD1, GLS, HAUS6, HDAC8, IGF2BP1, IQGAP1, KLHDC3, KLHL9, KMT5B, LAMP2, LBR, LOXL1, MAPK6, MAT2A, MCL1, MICU1, MLEC, MRPL12, NCSTN, NUP50, NUS1, PATZ1, PCGF5, PI4KB, PICALM, PJA2, PPP1CB, PPP2R1A, PSME3, RAB5B, RAB5C, RAB7A, RBM38, RDX, RNF145, RNF167, RNF6, RPUSD3, SEPHS2, SERP1, SLC12A2, SLC16A1, SLC16A9, SLC25A24, SLC6A8, SMARCE1, SNX17, SOX2, SP1, SPOP, SPTLC1, SRPRA, SSR1, STX3, SUCO, SZRD1, TAF9B, TBL1XR1, TCERG1, TMED9, TMEM129, TMEM168, TNPO2, TOMM22, TWF1, TXNIP, UBE2A, UBE2L3, USP14, USP46, WAC, WDR48, WIPI2, WTAP, XPO4, YWHAE, ZKSCAN1, ZNF148, ZNF207, ZNF24, ZNF275

Column: pone.0079886.s008.docx-3-Downregulated_Genes
Caption: **Data S8**  List of predicted targets of differentially regulated miRNAs showing inverse correlations. (DOCX)  Click here for additional data file
Genes (157): ABCD3, ACTN1, ACVR1B, ADISSP, AKAP1, ALCAM, ANKRD13C, AP3D1, APLP2, APPBP2, ARHGDIA, ARID1A, ARID4B, ARL5A, ARL6IP1, ATP6V0C, ATRX, ATXN2, ATXN7L3B, BAG5, BAZ1A, BLMH, BMI1, BRCA1, BRI3BP, BSDC1, BTBD3, CAB39, CADM1, CALD1, CAMK2G, CAP1, CAPZA1, CBX5, CCNJ, CCNL1, CCNL2, CDC14B, CDC25A, CDC27, CDK6, CFL1, CHD7, CHD9, CLASP2, CLTC, CRK, CSNK1E, CTNNB1, DCPH1, DDX3X, DICER1, DLAT, DNAJB6, DUSP3, EIF5, FAHD1, FMR1, G3BP2, GAPVD1, GET3, GJC1, GLS, HEXA, HIF1A, HMGB1, HOXB5, HRAS, HS6ST2, HSP90B1, ILK, IMP3, JMJD1C, KDELR1, KIF23, KLF9, KMT5B, LAMP2, LARP1, LBR, LCORL, LRRFIP1, LSM11, LUC7L2, LYPLA1, MANEA, MCL1, MED18, MEF2C, MTA2, NKX2-5, NPLOC4, NUP50, NUS1, OCRL, OSBPL8, PABPC4, PARVA, PBX1, PCGF5, PHF20L1, PICALM, PITHD1, PJA2, PLCB4, PLPBP, PRKAR2A, PRPF4, PSME3, RAB5B, RAB5IF, RAD23B, RBFOX2, RBM14, RNF145, RTN4, SH3GLB2, SKIDA1, SLC12A2, SLC25A24, SLC25A27, SLC25A32, SLMAP, SNRPA, SNX16, SP1, SP8, SSR1, SUCO, SYT11, SZRD1, TBX1, TCERG1, TEX261, TM9SF3, TMEM65, TMEM9B, TNPO2, TOMM22, TOP1, TYW3, UBAP2L, UBE2L3, USP10, USP32, USP46, WAC, WASHC4, WDR48, WDR77, WIPI2, WSB1, XPO4, YWHAE, YWHAZ, ZNF148, ZNF275

Column: pone.0079886.s008.docx-3-Downregulated_Genes_1
Caption: **Data S8**  List of predicted targets of differentially regulated miRNAs showing inverse correlations. (DOCX)  Click here for additional data file
Genes (164): AHCYL1, AP5S1, APH1A, APLP2, ARF5, ARHGDIA, ARID4B, ARL5A, ARPC4, ATRX, ATXN2, BAG5, BRMS1, BSDC1, BTBD3, CAPRIN1, CCNJ, CDC14B, CDC25A, CDC42BPA, CDK6, CEP20, CHD7, CHD9, CLASP2, CLTC, CNOT3, COL14A1, COL5A2, COPS7A, CPEB2, CRK, CSDE1, CSK, CTDSPL2, DDX3X, DEK, DICER1, DMAC1, DZIP1, EDEM3, EIF4A2, EIF4G1, EIF4G2, EIF5, ELAVL1, EXOC5, FAM135A, FAR1, FASTK, FMR1, FUBP1, G3BP2, GANAB, GDI1, GDPD1, GFUS, GNB2, GPX3, GRINA, H1-0, HDAC8, HIF1A, HOXB5, HS6ST2, HSP90B1, HSPBP1, HYOU1, IGF2BP1, IMPDH1, IPO11, JMJD1C, KDELR1, KIF23, LAMP2, LARP1, LBR, LRATD2, LUC7L2, MAP1B, MAT2A, MCL1, MCRS1, MEF2C, MEF2D, MICU1, MPDU1, MTMR14, NAB1, NAP1L3, NAPEPLD, NCKAP1, NCOA3, NID2, NIPA1, NKIRAS2, NPLOC4, NR2C2AP, NSMAF, NUP50, NUS1, OCRL, ONECUT2, OSBPL8, PAPSS1, PARVA, PCGF5, PDLIM5, PHF20L1, PITX1, PJA2, PLEKHB2, PPP1CB, PPP4R3B, RAB5B, RAB5C, RAB7A, RAD23B, RALY, RANBP3, RASA1, RBM14, RNF145, RNF6, SAFB, SEC23IP, SERP1, SLC35A4, SLC35B2, SLC35C1, SLC6A8, SMARCE1, SNRPA, SP1, STARD7, STIP1, STOM, SUCO, SYT11, SZRD1, TBX1, TCEAL8, TGFB1, TM9SF3, TMED9, TMEM183A, TMEM65, TOP1, TPM3, TYW3, UBE2L3, USP32, USP46, VASH2, WAPL, WASHC4, WDR48, WIPI2, YWHAB, YWHAZ, ZNF148, ZNF207, ZNF559, ZYX

Column: pone.0079886.s008.docx-3-Downregulated_Genes_2
Caption: **Data S8**  List of predicted targets of differentially regulated miRNAs showing inverse correlations. (DOCX)  Click here for additional data file
Genes (138): AGO3, AHCYL1, ARHGAP19, BTBD3, CADM1, CAMK2G, CAPNS1, CCNL2, CDC14B, CDC42BPA, CDK6, CELF2, CHD7, CLTC, CNOT3, COL14A1, COL5A2, COPS7A, CPEB2, CSK, CTDSPL2, DDX3X, DEXI, DHFR, DHX9, DICER1, DSP, DZIP1, EDEM3, EIF4G2, ENSA, EPHX1, EXOC5, FASTK, FMR1, G3BP2, GLS, GNB2, GNPTAB, GULP1, H1-0, HDAC8, HIF1A, HNRNPF, IGF2BP1, IGF2BP2, IMPDH1, IPO11, JMJD1C, KIF23, KLF9, KLHL13, KLHL9, KMT5B, LBR, LCORL, LOXL1, LRRFIP1, LSM11, MAPK6, MAT2A, MCL1, MCRS1, MEF2D, MFN2, MTA2, MTMR14, NAB1, NAPEPLD, NCOA3, NDRG3, NECAP1, NID2, NIPA1, NKIRAS2, NPLOC4, NSD1, NSMAF, NUP50, NUS1, OCRL, OSBPL8, PAPSS1, PCGF5, PHF20L1, PICALM, PIGT, PJA2, PLPBP, PPIF, PPP1CB, PPP1R12C, PPP4R3B, PRKAR2A, PRP4K, PSME3, RAB5B, RAB5C, RAB7A, RAD23B, RASA1, RDX, RNF145, RNF6, RTN4, SEPHS2, SERP1, SERPINH1, SLC12A2, SLC16A1, SLC6A8, SMIM12, SOX2, SPAG9, SSR1, TAF9B, TCERG1, TFDP1, TMED9, TMEM168, TNPO3, TSPAN3, TWF1, UBE2A, UBE2L3, USP14, USP32, USP46, VASH2, WAPL, WASHC4, YIPF5, YWHAZ, ZMPSTE24, ZNF148, ZNF24, ZNF503, ZYX

Column: pone.0079886.s008.docx-3-Downregulated_Genes_3
Caption: **Data S8**  List of predicted targets of differentially regulated miRNAs showing inverse correlations. (DOCX)  Click here for additional data file
Genes (132): ADISSP, AGO3, AK1, ALCAM, BMI1, BSDC1, CADM1, CAPRIN1, CCDC86, CCNI, CDK2AP2, CELF2, CHD7, CLASP2, CLSPN, DDX17, DDX3X, DEK, DLST, DZIP1, EDEM3, EIF4A2, EXOC5, FAM135A, FLNA, FMR1, G3BP2, GDPD1, GNPTAB, HMGB1, HNRNPF, IGF2BP1, IGF2BP2, IQGAP1, KDELR1, KIF23, KLF9, KMT5B, LRATD2, LRRC41, MANBAL, MAP1LC3B, MAPK6, MCL1, MEF2C, MICU1, MLEC, NCSTN, NID2, NIPA1, ONECUT2, PCBP2, PCGF5, PDIA3, PFN1, PHF20L1, PI4KB, PICALM, PLCB4, PNPLA6, PPP1CB, PPP2R1A, PPP4R3B, PRC1, PRP4K, PSME3, RAB5B, RAB7A, RAD23B, RALGDS, RANBP3, RDX, RNF145, RNF6, SEC23A, SEC23IP, SEPHS2, SERP1, SERPINH1, SLC12A2, SLC16A1, SLC25A27, SLC35C1, SLC6A8, SLMAP, SMARCE1, SNX16, SNX17, SP1, SP8, SPOP, SPRYD4, SRPRA, SRRM2, SYT11, SZRD1, TADA3, TCEAL8, TM9SF3, TMEM168, TMEM65, TMEM68, TMPO, TNPO2, TOMM22, TOP1, TSPAN3, TWF1, UBE2L3, UBE4A, USP14, USP46, VASH2, WAC, WAPL, WDR33, WDR45B, WDR48, WIPI2, WSB1, WTAP, XPO4, YWHAZ, ZFR, ZKSCAN1, ZMPSTE24, ZNF148, ZNF207, ZNF24, ZNF275, ZXDC, ZYX
